Paper: PMC9719229
Source: Rummagene, which extracts columns of genes from supplementary tables. Genes are given as human symbols even where the study used another organism, and not in the table's order.

Column: 40246_2022_Article_439.nxml--Approved_Symbol
Caption: Although ATG2A, ATG2B, VPS**1**  A summary of the HGNC approved nomenclature of genes in the BLTP superfamily in humanKIAA1109KIAA0100C6orf107, UHRF1BP1UHRF1BP1LC14orf103CHACCHS1, COH1
Genes (10): ATG2A, ATG2B, BLTP1, BLTP2, BLTP3A, BLTP3B, VPS13A, VPS13B, VPS13C, VPS13D

Column: 40246_2022_Article_439.nxml--Previous_Symbol_s
Caption: Although ATG2A, ATG2B, VPS**1**  A summary of the HGNC approved nomenclature of genes in the BLTP superfamily in humanKIAA1109KIAA0100C6orf107, UHRF1BP1UHRF1BP1LC14orf103CHACCHS1, COH1
Genes (5): ATG2B, BLTP1, BLTP2, BLTP3B, VPS13A
